Paper: PMC11333755
Gene lists read by software from the paper's tables and supplementary files (Rummagene). Names were converted to human gene symbols, whatever the organism studied; row order is not kept.

Column: 41467_2024_51418_MOESM4_ESM.xlsx-ST_DATA-Unnamed_5
Genes (7): CD82, CRYBG1, DENND2B, KLF6, MMP11, SDCBP, ST7
